Source: Rummagene, which extracts columns of genes from supplementary tables. Genes are given as human symbols even where the study used another organism, and not in the table's order.

Genes (8): RPS13 RPS15 RPS16 RPS17 RPS18 RPS19 RPS20 RPS21
Column: ao6c01004_si_001.pdf-1-Unnamed_2

Paper: PMC13756712
